Paper: PMC7062732
Gene lists read by software from the paper's tables and supplementary files (Rummagene). Names were converted to human gene symbols, whatever the organism studied; row order is not kept.

Column: 41467_2020_15042_MOESM7_ESM.xlsx-all_uptargets_in_PGCLC-Gene_Name
Caption: Overall, ChIP-seq identified 6486 consensus PRDM14 peaks: 4206 in hPGCLCs and **3**  Supplementary Data 3
Genes (215): SRSF12 PITPNA PTPRU ACTN4 EHD3 ZDBF2 ANAPC4 PLEKHA7 MAP2 KREMEN1 PDK4 LMNA SVIL GABRB3 GLUL RBM20 CXXC4 GSE1 PKDCC FOXA1 CACHD1 RALGAPA2 LRRN3 RUNX1 FBXO9 CCDC126 EFNA1 ZNF436 SKAP2 SMARCA2 CTSV TOX3 LAMB1 PGAP1 FOLR1 CPEB3 PRKAB2 PHC2 UBE2H ZNF652 SEMA6D AGAP3 SUSD2 TBC1D9 FURIN TCF7L1 CRYM ADCY9 PHACTR2 BTG2 CRACD TPM1 PDGFRA CADM1 PRDM14 ATP2B1 AGL FOXO4 FIGN PDGFB CNKSR3 CFL2 FAT4 PSTPIP2 IL13RA1 MBNL2 YPEL2 CFLAR LRATD2 TNFRSF19 TBX5 PRLR NTRK2 TCF7L2 USP3 DPYSL2 RBFOX2 PRTG COL2A1 SPRED2 COL18A1 WFS1 EXOC6 HOMEZ PHF21A HDAC9 MED12 FAM174B SKIDA1 TFAP2C FBLN2 IGF2BP3 SULF1 THBS2 MAML3 NCALD KIAA1671 ABAT CALCOCO1 SPACA9 KIF5C GRHL3 TOB1 FTL FRMD4B ANKRD6 ZSWIM8 LRIG3 ST3GAL1 UTRN RHOB DUSP6 BICD1 SLC17A5 PLAGL1 SERPINB8 PNMA2 FGFR2 PCDH18 STX12 LGI1 ALDH2 ATMIN MXI1 WWTR1 OSBPL9 SHB TMEM65 EDN1 FLNB NAV2 SULF2 SLC34A2 ADAMTS1 IGF2R SEMA3C SORBS2 KDM6B KLHL24 ACBD5 XPNPEP1 UBE2B KRT18 PALM2AKAP2 LPP FZD7 CLINT1 FAM124A WNT2 DLX2 FOXK1 MITF LIMCH1 ARAP2 EFHD1 CDH10 TOX KRT8 S100A6 KHDRBS3 CSF3R TMEM178A PLCL2 GPR157 GC S100A16 SH3BP5 IGF1 ST3GAL5 LTBP1 PM20D2 KCNMA1 GYG2 ANO2 ITGA11 SNX12 TTLL7 ZNF354B ARHGAP6 CSNK1G1 RPS6KA2 CITED2 CAST SCD5 SLC1A4 SERTAD2 ASIC1 TCP11L1 EFNB1 PADI2 KATNBL1 EEPD1 AAK1 NET1 CCDC92 JADE1 P2RX4 GATA2 SOCS3 MYLIP TCAF1 PGM2L1 COL5A1 PRDM6 ZFHX3 IRS2 PFKFB3 ASXL1 AACS RBM24 MORC4 MAGI1 HMOX1 ISLR2 CREG1

Column: 41467_2020_15042_MOESM7_ESM.xlsx-all_uptargets_in_PGCLC-Nearest_Ensembl
Caption: Overall, ChIP-seq identified 6486 consensus PRDM14 peaks: 4206 in hPGCLCs and **3**  Supplementary Data 3
Genes (213): SPRED2 GATA2 BICD1 WFS1 WWTR1 RPS6KA2 FBLN2 NCALD ZNF354B SULF1 CPEB3 WNT2 MAML3 FOXO4 ARAP2 PLCL2 DLX2 FZD7 FAM174B ZDBF2 AAK1 EFNB1 FBXO9 CFL2 ASIC1 ALDH2 SEMA6D LRATD2 CCDC126 TBX5 FOLR1 RBFOX2 GSE1 EFNA1 PHF21A OSBPL9 FOXK1 PNMA2 ZSWIM8 CTSV TMEM65 PM20D2 KATNBL1 SOCS3 LAMB1 PGAP1 PRDM6 SHB KREMEN1 SKIDA1 ANAPC4 BTG2 PRTG ACTN4 SVIL YPEL2 NTRK2 FIGN ZNF436 MBNL2 KIAA1671 TBC1D9 HMOX1 SRSF12 COL5A1 MED12 RBM24 IGF2R ST3GAL1 GPR157 SORBS2 SNX12 RBM20 ADCY9 SLC17A5 EHD3 PFKFB3 STX12 MYLIP FAT4 CNKSR3 TPM1 THBS2 GC CAST MAP2 PDGFB PDGFRA TOX3 EFHD1 ANKRD6 EDN1 PKDCC IGF1 NAV2 CSF3R KRT8 ITGA11 SLC1A4 CACHD1 FTL SERTAD2 TNFRSF19 IL13RA1 LTBP1 SULF2 PITPNA SMARCA2 S100A16 ATMIN S100A6 MITF KCNMA1 GABRB3 KLHL24 CRYM FRMD4B COL2A1 LIMCH1 TOX PADI2 AGAP3 ZNF652 PLAGL1 RALGAPA2 SEMA3C CLINT1 CRACD PRKAB2 PTPRU MORC4 GYG2 PGM2L1 DPYSL2 CALCOCO1 ACBD5 FGFR2 MAGI1 P2RX4 TCF7L1 XPNPEP1 RHOB IGF2BP3 PDK4 AGL LRIG3 KRT18 TTLL7 CDH10 TOB1 SH3BP5 LMNA CCDC92 TCF7L2 ASXL1 LPP FOXA1 SCD5 FLNB ABAT MXI1 GLUL PRLR PHC2 SKAP2 HDAC9 COL18A1 ARHGAP6 UBE2H TCP11L1 CITED2 PHACTR2 PCDH18 CFLAR ADAMTS1 EXOC6 CSNK1G1 PRDM14 IRS2 CXXC4 CADM1 SLC34A2 ANO2 SERPINB8 EEPD1 KDM6B JADE1 AACS NET1 FAM124A UBE2B TFAP2C PLEKHA7 USP3 LGI1 CREG1 ZFHX3 TCAF1 UTRN LRRN3 PSTPIP2 ISLR2 KHDRBS3 ST3GAL5 GRHL3 FURIN SPACA9 ATP2B1 SUSD2 TMEM178A RUNX1 KIF5C DUSP6

Column: 41467_2020_15042_MOESM7_ESM.xlsx-all_downtargets_PGCLC-Gene_Name; 41467_2020_15042_MOESM7_ESM.xlsx-all_downtargets_PGCLC-Nearest_Ensembl
Caption: Overall, ChIP-seq identified 6486 consensus PRDM14 peaks: 4206 in hPGCLCs and **3**  Supplementary Data 3
Genes (62): S100Z UTF1 LIN28A IGF2BP1 MIDN APCDD1 NACC2 PYGL RPS13 UTP14A B3GALNT2 RPL32 STOX2 EPHB4 HS6ST1 KAT7 ZNF280B BEND4 SELENON CDX1 SEMA3A MTM1 PIM1 IL17RD BEND3 RPS29 BCOR CDC42EP1 ZNF853 NR6A1 NEUROG1 LRRC55 FSCN1 ACACA SPARC MYBL2 LMNB1 GLI2 BHLHE40 CPEB1 FUT4 RCOR2 HMGA1 GRB10 P4HA1 RPS23 BIN1 CDC42EP4 ZFP36L2 PRIM1 JARID2 LMO4 SAT1 WNT3 BACH1 NKAIN1 SFRP2 TEAD2 MPC2 PIK3R1 DMD TOX2

Column: 41467_2020_15042_MOESM11_ESM.xls-Sample_Setup-Unnamed_6; 41467_2020_15042_MOESM11_ESM.xls-Amplification_Data-Unnamed_2; 41467_2020_15042_MOESM11_ESM.xls-Results-Unnamed_4; 41467_2020_15042_MOESM11_ESM.xls-Sheet1-Unnamed_3
Genes (8): PRDM1 FOXA2 PRDM14 SOX2 SOX17 POU5F1 NANOS3 GAPDH
